Paper: PMC11835911
Source: Rummagene, which extracts columns of genes from supplementary tables. Genes are given as human symbols even where the study used another organism, and not in the table's order.

Column: 281_2025_Article_1040.nxml-Table_3-Marker
Genes (7): CD86, MRC1, CD14, IL10, CD68, CD163, CD80
